Paper: PMC12239835
Gene lists read by software from the paper's tables and supplementary files (Rummagene). Names were converted to human gene symbols, whatever the organism studied; row order is not kept.

Column: jmc-16-06-195.nxml-Table_1-Negative_markers
Genes (7): CD8A, PAX5, FUT4, SDC1, MME, CD5, CD34
